Source: Rummagene, which extracts columns of genes from supplementary tables. Genes are given as human symbols even where the study used another organism, and not in the table's order.

Genes (247): SERPINE1, DDC, RAB19, PLXDC2, FKBP10, KCTD12, SPINK13, SLPI, SLC17A3, FGG, SLC22A2, SLC13A1, MT1X, IL20RB, SLC22A11, FMOD, SLC7A5, IGLL5, TMEM98, PTAFR, NIPSNAP2, CPVL, SLC27A2, RPS6KA1, PRAME, BASP1, TMEM174, VIL1, C2, CYP4A22, ALDOB, GPNMB, C1R, CFI, SPOCK1, MR1, MGAM, CLTRN, AGMAT, TREM2, SLC22A6, MX1, CDCP1, TLR5, CASS4, CLEC7A, FMO1, PDGFD, CYP2J2, FOSB, ILDR1, GPC4, C1S, CYP4A11, C1QL4, EFNA5, ACE2, SLC38A5, SLC10A2, CLDN2, SAA2-SAA4, PKLR, KCNJ5, DCDC2, SFN, NLRP3, IL6, CIMAP3, CD36, ALOX5AP, FRMD3, BICC1, CPXM1, ACSS2, TINAG, A1CF, NR4A1, SLC17A1, MMP9, UGT1A9, CEBPA, ITGB8, FCER1A, GBA3, SLC5A12, SLC16A9, PKIB, MMP24, PROM1, PLTP, VNN1, HAO2, TLR2, GLRB, AQP1, GPRC5A, LRRN4, APOLD1, ARL4C, ALPL, PRR15L, SAA1, SLC17A4, MAP7, KRT19, HMGCS2, PIK3R5, THEMIS2, FBP1, SERPINF1, MAPT, PSAP, TGFBI, CUBN, RARRES1, WDFY4, TRNP1, CTHRC1, MDK, KDR, G6PC1, CTSS, TLR7, DUSP10, SPON1, LIN7A, SLC5A8, SLC47A1, TIMP1, MXRA8, PARP4, NPR3, SLC46A3, PLG, THBS2, PCK1, TSKU, F2, GAPT, SLC6A19, CLEC4A, CLEC5A, FGB, TM6SF1, SLC3A1, MIOX, TMEM38B, ADAM28, REN, SLC22A12, CAVIN2, APOM, BBOX1, ENPP2, TRIB3, TNFAIP6, COL1A1, IL1R2, PAEP, AGXT2, OCLN, MAL2, MT2A, G0S2, LAMB3, RCAN2, RGS5, BTNL9, LILRB4, SLC5A1, ST14, SCGN, TMC4, CLDN7, CCN5, PTGES, SLC16A12, MZB1, SPINK1, CLEC18B, CDC42BPG, SMIM24, CCDC146, FAAH2, SLC6A13, FUCA1, GLYATL1, PLD4, AQP9, C1QL1, FABP4, TBXAS1, SST, SERPINA6, LY86, CEBPB, P2RY12, ALDH6A1, SIGLEC8, OLR1, AGTR1, CSF2RA, LILRA4, EMCN, SLC6A20, GFPT2, CD86, UCHL1, ALDH1L1, SLC5A10, TMIGD3, GLOD5, LBP, EDNRB, UBE2C, FGA, PDK4, CXCL16, PDZK1, SLC37A2, IGFBP1, STEAP3, LAT2, FHL1, SAA2, SIGLEC7, TMEM178B, BHMT, SLC6A3, VWA5A, HP, ANGPTL8, SYPL2, PADI2, CA4, PPP1R1A, RNASE6, ZNF320, PARD3, NAT8, SLC6A18, PI3, LUM, MACC1, PSAT1, SPON2, LRP2
Column: IMT2-2-e147-s001.xlsx-Table_S1-Unnamed_1

Genes (644): RUMY4, SHOX2, CENPI, CNTNAP1, CDC20, SLC7A5, CAVIN2, CENPF, TPRG1, GALNT15, MYO5B, IMPDH1, ARHGEF16, BSPRY, SCG5, KIF14, STAT2, COL6A1, CENPW, OTUD7A, NFX1, TP53INP2, BAG1, CMBL, CDC45, NOP2, TNS1, MAST4, RHOB, SLC22A6, TBC1D8B, CCDC121, TACC3, DLX4, FBXL16, MCM10, STYK1, MAP6D1, STEAP3, TRPV3, LRP8, LDHD, WDR62, CGN, LDB2, IDNK, TRIM36, MTSS1, MUC20, PGPEP1, CDCA5, CILP2, PAIP2B, SPRED3, CENPO, RGP1, UNC119, EHHADH, ERCC6L, STK32B, BEND6, ZP1, RUMY1, PRKCZ, SHCBP1, TMEM86B, ULBP1, SIX2, CCNF, LRCH1, ARHGAP42, LGR4, TRNP1, SLC35E4, IGFLR1, FAAH2, VWA8, DMRTA1, NCAPD2, SLC10A6, CCNA2, ORC6, SEMA3G, CDK20, SLC2A9, CX3CL1, EPHB2, LAMB2, CHDH, TTC39B, RNF152, PLTP, TRPM3, NCKAP5L, MTHFD2, KNSTRN, CYFIP2, ADGRG1, SETD3, HJURP, SPOCD1, CDC7, ASIC1, FBXO43, E2F7, RETREG1, CDC42BPG, PLAUR, KLF12, CPT2, HASPIN, KIFC1, APBA2, ACADM, SLC22A2, PKHD1, PLPP1, PIF1, GFPT2, NOSTRIN, FBF1, ZNF117, EXOSC1, KCTD17, TAF10, RAB17, FAM107A, LRFN1, BASP1, ZNF366, CHPF2, C1RL, ITPKA, AKR7A3, KIAA1671, REEP4, DLGAP5, SYDE2, BANF1, FNIP2, RUMY3, SACK1D, PFDN2, KANK1, CENPH, UBE2C, BID, DEPDC1, RASSF6, RELT, CPT1A, CDKN3, TMEM82, CDKL2, KIF18A, CDADC1, PATJ, IMPA2, FZD2, TAL2, MICAL3, BIRC5, ITGA8, TRMO, SEMA7A, ARPC3, SLC5A8, SNF8, ZNG1A, NEK2, CRYZ, CLIC5, EME1, NUMBL, EPPK1, RORC, PLVAP, NUDT11, SKA1, PUS1, SNRPF, CDH16, NTN4, TUBB3, AUNIP, KLHL9, JPT1, MGAM, PCK1, ADCY5, PDGFRL, MBOAT7, HOXA2, HOXA3, SLC20A1, PLCL2, CLEC3B, ITIH4, POLQ, PARPBP, ADCY9, SLC22A5, COLGALT1, SLC25A42, CKAP2L, CYYR1, PER3, NUF2, STAC3, KCNN3, POP7, PDZK1, MYORG, SLC1A1, ITGAE, ANK3, EPOP, FOXM1, H2AX, BUD23, ADAM8, STK32C, AR, TP73, SRPX2, ITGA6, TIMP1, ZNF189, NEDD4L, TMT1A, PANX2, FGD5, SLC5A1, CYP4A22, CHEK2, ACAD11, SLC22A12, CLTRN, LRBA, CDC25B, NCAPG, KLF2, GIPC2, SLC5A12, GYG2, DCBLD2, TBX18, TNNT1, MELK, LNX2, PHLDB2, IQGAP3, COL23A1, APP, GTSE1, VAV3, METRNL, GPR84, STX1A, CDH13, HRH2, PODXL, RUNX1, NIPAL3, BAIAP2L1, DIP2C, LIMCH1, F2RL1, TMEM125, NPEPL1, CYP4A11, SLC12A8, TEK, HMGA1, CCNE1, PRKAA2, WDR72, PRC1, SGCB, RAVER2, P2RY8, MOCOS, NPR3, MEMO1, ZNF462, FAM110C, SORL1, BCL2L12, CES3, RUMY2, FKBP10, AMOT, SOWAHB, SALL1, RHNO1, PSMD13, STIL, NAV3, TIMELESS, DAB2IP, BEX5, PRUNE2, PLK1, NDC80, MAP7, PYCR1, KPNA2, MAF, AURKB, SLC52A2, TSPAN7, WNT5B, SLC17A9, HYAL1, RBM47, CDCA8, PLS1, CD82, DNASE1L3, ZNF613, KCNK5, PAQR5, SLC28A1, CYB5A, SLC60A1, TPX2, NFIA, CDCA3, RECQL4, ZNF704, HMBS, KCND1, ZNF14, CHMP4C, DHRS12, EPHX2, IL23A, PRKCE, MAGOHB, EPB41L4A, UGT2B7, DDAH1, RNF175, CYS1, RAI2, EIF5A, AKAP6, MFSD2B, PPFIBP1, SPINT2, KIF2C, HOXA13, PLLP, CDC25C, IKBKE, SLC25A23, FUT6, SEMA3A, LRP5, NME1, CCNB1, SPATA18, LBP, RAD51AP1, AURKA, SLC16A12, SLC47A1, PDGFD, EPAS1, TMEM158, NFIB, UBE2T, KIF15, ARPC1B, AUH, GIMAP8, LURAP1L, QRFPR, ALDH6A1, ANKRD13D, MXD3, DZIP3, MIPEP, ANLN, POU3F3, CABLES1, PLXNB3, SLCO2A1, WFDC3, GRAMD1C, TRPM8, MRPL17, METTL24, DNTTIP1, IGF2BP3, IQGAP2, TMEM174, SPC24, SCGN, FREM2, CNIH2, S1PR1, MX2, HIBCH, RSPO4, AQP1, HSF2BP, CDC14B, BARX2, RPL22L1, SAA2, SPON2, UFSP2, PPP1R1A, IGF2BP2, PON2, CDCA7, GNA14, PRKD1, RRM2, SAA1, CCNB2, CYP3A7, ARHGAP24, TOLLIP, SHC1, COL7A1, FLT1, ZNF844, MPZL2, CCNA1, CLEC4G, QTGAL, TOR3A, SLC27A2, SOX13, FRMD3, ARID3C, CENPA, BUB1B, COL4A4, TMEM220, FKBP11, ADAMTS14, NSUN5, C1R, TROAP, INSR, SORBS2, TJP2, UHRF1, TNK1, EMX2, HACD1, SLC35H1, PMAIP1, PFDN4, CLVS1, RAG1, CRB3, UBE2S, RCBTB2, TBX15, NR3C2, SCX, MTFR2, RGCC, RAMP3, ERICH5, APOLD1, MYBL2, TPRG1L, BUB1, MAML2, KCNG1, SLC19A1, IL20RB, SLC3A1, TMEM150C, SH3BGRL3, TWIST1, MRGBP, MAOB, DONSON, SLC10A2, PABPC1L, OPN1SW, PBK, HMMR, SARS2, FHIP1A, PTPRB, F8, SLC25A4, LRRC19, PCCA, GALK2, MDK, HS3ST3A1, EXO1, GPSM1, P3H1, CUBN, UPK3B, ACAT1, PIMREG, GHDC, HSPA1L, TLR3, KL, TRIM2, MOB3B, TRIP13, SMARCA2, KIF18B, NUTF2, KCNN4, ACE2, RNASE2, CPNE7, COL22A1, TRAIP, CARD14, KIF23, PLPP3, CCDC136, CLDN10, AKTIP, RGS17, DIRAS2, FAAP24, TCTA, PRR11, DDIAS, TTK, SPTBN1, SGO1, ENPP5, GATM, SKA3, ABCG2, CDC25A, RORA, BCL2, PSRC1, GABBR1, CDS1, CACNA1D, KIF4A, HLF, CILP, SPIN2A, AMH, NACC1, OIT3, NPM3, ALDH3A2, LIMK1, KIAA1614, NUDT1, C1S, IGDCC4, FBXO48, HOOK1, ANAPC7, ABCB9, NEDD9, NEIL3, RGS20, IRF6, FAM78B, PDCD2L, ELOVL7, CNDP2, KLF6, G6PC1, RAPGEFL1, SLC38A5, TMEM132A, EDNRB, PDK4, TNFRSF19, KDR, MLLT11, RCAN2, PTTG1, SLC4A4, SELENOP, SLC22A4, SEMA6A, ENTPD2, COBL, ACADL, PANK1, HHLA2, CKAP4, SARAF, CENPM, CEP55, FBXL5, PPP2R2C, DENND11, HOXD8, ATP11A, CCSAP, HOXA1, SLC4A3, DENND1C, PLAU, DENND4C, EMCN, RAPGEF4, NME2, LCTL, SPEG, SYNJ2BP, SLC17A3, CRY2, RASEF, TICRR, MELTF, CLMP, ASGR1, SMKR1, RIMKLA, PTX3, KIF20A, AUP1, ARFGAP1, CENPE, CCDC85A, MOAP1, MYCN, MPP4, TARBP2, NCAPH, CRYL1, POC1A, PDCD5, BBOX1, DMGDH, PKMYT1, SMIM24, CDK1
Column: IMT2-2-e147-s001.xlsx-Table_S4-Table_S4_Selection_of_Survival_related_Genes

Paper: PMC10989995
